Paper: PMC6864076
Gene lists read by software from the paper's tables and supplementary files (Rummagene). Names were converted to human gene symbols, whatever the organism studied; row order is not kept.

Column: 41598_2019_Article_53576.nxml--Protein
Caption: of the measured factors were increased in LGG-treated samples compared with unstimulated conditions (Table **1**)  Proteome Profiler Array results of supernatants obtained from LGG-treated or unstimulated isolated human monocytesIncreased as compared to unstimulatedCXCL5CCL2uPARMMP-9CXCL1CCL7CCL20IL-1raIL-6IL-10Angiopoietin-2MIP-1α/β
Genes (9): CXCL1, CCL20, CCL2, IL1RN, MMP9, IL6, CXCL5, CCL7, IL10
